Paper: PMC6430765
Source: Rummagene, which extracts columns of genes from supplementary tables. Genes are given as human symbols even where the study used another organism, and not in the table's order.

Column: 42003_2019_352_MOESM3_ESM.xlsx-TCell_HNSC-Gene; 42003_2019_352_MOESM3_ESM.xlsx-TCell_STAD-Gene
Caption: expression (FDR < 0.05, see Methods) between HPV-positive and virus-negative HNSC tumors (Supplementary Data **1**)  Supplementary Data 1
Genes (252): AAK1 ACAP1 ACTN1 ACVR2B ADA AKTIP ANXA1 APBA2 APOE AQP3 ARHGAP25 ARID3A ARL4C ATP1A1 BAG3 BCL11B BEX3 BIN2 BTLA BUB1B C16orf54 CAMK4 CCL5 CCND2 CCR2 CD2 CD247 CD27 CD28 CD38 CD3D CD3E CD3G CD40LG CD48 CD5 CD52 CD53 CD6 CD7 CD8A CD96 CDC14A CDC25B CDR2 CEP41 CISH COA5 CORO1A CRTAM CST7 CTLA4 CTSW CXCL9 CXCR3 CXCR6 DCANP1 DNAJB1 DNAJC17 DNASE1L3 DOCK9 DPP4 DUSP16 DUSP2 EEIG1 EOMES EVI2B FASLG FBLN5 FCRL3 FHIT FLT3LG FYB1 FYN GABARAPL1 GALT GATA3 GBP1 GBP2 GFI1 GIMAP2 GIMAP4 GIMAP5 GIPC1 GPR171 GPR174 GPSM3 GZMA GZMK GZMM HOXB2 HSPA1L ICOS ID2 IFITM1 IL10RA IL18R1 IL2RG IL32 IL6R IL6ST IL7R INPP4A INPP4B IRF4 ITGA6 ITK ITM2A ITPKB JAK3 JAKMIP1 JAML KLRB1 KLRG1 KLRK1 LAPTM5 LAT LAX1 LCK LCP2 LDHA LDHB LEF1 LEPROTL1 LIMA1 LINS1 LPAR2 LPAR6 LPIN2 LRIG1 LTA LTBP4 LY9 LYAR MAL MAN1C1 MAP4K1 MAP7D1 MAPKAPK5 MAST4 MATN2 MEN1 MLLT3 MPP7 MYBL1 NAP1L5 NBPF14 NCALD NELL2 NKG7 NOL4L NPDC1 NPTXR NR4A2 NSG1 OLAH OPTN PAG1 PCSK5 PCYT2 PDCD1 PDE4D PDE9A PIK3IP1 PIK3R1 PIM1 PKM PLA2G2D PLAAT4 PLAC8 PLXDC1 PRF1 PRKCA PRKCB PRKCI PRKCQ PSTPIP1 PTGER2 PTPN7 PTPRC PTPRCAP PXN PYHIN1 RAB43 RASGRP1 RBMS1 RETREG1 RGS10 RNF144A RNF213 RORA RTKN2 RUNX2 S100A10 S100A8 S1PR4 SAMD3 SAMSN1 SATB1 SCML4 SELL SELPLG SEMA4D SH2D1A SIRPG SIT1 SKAP1 SLA2 SLAMF1 SLAMF6 SLAMF7 SLC35D2 SLC39A8 SLCO3A1 SLFN5 SNPH SOCS3 SORL1 SP140 SPEG SPOCK2 STAT4 SYNE2 SYT1 TACC3 TARP TBC1D10C TBX21 TCF7 TESPA1 THEMIS TIAM1 TIFAB TIGIT TMC6 TNFAIP3 TNFRSF25 TNFSF8 TNIK TOB1 TRAT1 TRERF1 TSEN54 TSPAN14 TXK UBASH3A UPP1 VIPR1 WNT10B WWP1 ZAP70 ZNF831

Column: 42003_2019_352_MOESM3_ESM.xlsx-BCell_HNSC-Gene; 42003_2019_352_MOESM3_ESM.xlsx-BCell_STAD-Gene
Caption: expression (FDR < 0.05, see Methods) between HPV-positive and virus-negative HNSC tumors (Supplementary Data **1**)  Supplementary Data 1
Genes (300): ABCA1 ABCB4 ACTA2 ADAM19 ADAM28 ADK AFF3 AIM2 ALOX5 AMFR ANXA4 APOBEC3B ARHGAP10 ARHGEF3 ATG4A ATP5F1B ATP6V0A1 BACE2 BACH2 BANK1 BCL11A BCL7A BIRC3 BLK BLNK BMF BRD4 BSG BTK BTLA BTNL9 C11orf24 CCDC25 CCDC50 CCNG2 CCR9 CD180 CD19 CD1C CD1D CD200 CD22 CD24 CD38 CD72 CD74 CD79A CD79B CD83 CD86 CDCA7L CDKN2A CEBPB CHD7 CHERP CIITA CLIC4 CNR2 COCH COL14A1 COPS3 CORO1A CORO1C CORO2B CR1 CR2 CTSH CTSZ CXCR5 CYB561A3 CYB561D2 CYBB CYSLTR1 CYTH1 DAPP1 DDR1 DENND4B DENND5B DMXL1 DNAJC10 DRAM2 DTNB DTX1 DYNC2I2 E2F5 EBF1 EGR1 EPB41L2 EPHX1 EVI5L F5 FBXO10 FBXO41 FCER2 FCGR2B FCRL1 FCRL2 FCRL5 FCRLA FGD2 FIG4 FLII FOXP1 FUBP1 FZD5 GCNT1 GLDC GM2A GNA12 GNG7 GRAMD1C GRK3 GSAP GSTZ1 GUCD1 H2BC12 HECW2 HERPUD1 HHEX HLA-DMA HLA-DMB HLA-DOA HLA-DOB HLA-DPA1 HLA-DPB1 HLA-DQA1 HLA-DQA2 HLA-DQB1 HLA-DQB2 HLA-DRA HLA-DRB1 HLA-DRB5 HRK HSPA5 HSPA6 HUWE1 HVCN1 IFI27 IFIT3 IFNGR2 IGLL1 IL4R INPPL1 IRAG2 IRF4 IRF8 ITGB1 ITPR1 JADE3 JCHAIN JUP KDM4B KLF1 KLHL14 KYNU LARGE2 LGALS9 LHFPL2 LY86 LYN MAP3K8 MARCKS MEF2C MEI1 MGME1 MICAL3 MMP11 MOB3B MRPL49 MS4A1 MTSS1 MYBL2 MYO1E NCF1 NCF4 NFKBIE NIBAN3 NKG7 NUGGC NUP88 ODC1 OSBPL10 PALM2AKAP2 PARP14 PAX5 PCCA PEA15 PIK3AP1 PIK3C2B PLCG2 PLEKHF2 PLEKHO1 PLPP5 PMAIP1 PMEPA1 PNOC POLD4 POU2AF1 POU2F2 PPP3CA PRCP PRICKLE1 PRKCE PSEN2 QRSL1 RAB30 RALGAPB RALGPS2 RAP1GAP2 RCSD1 RFX5 RGS13 RHOBTB2 RHOH RIPK2 RNASE6 RNF141 RRAS2 RUBCNL SAMD9 SAV1 SCN3A SCRN1 SEL1L3 SEMA4B SETBP1 SH3BP5 SHMT2 SIDT2 SKAP2 SLC15A2 SLC22A3 SLC25A27 SLC2A1 SLC2A5 SLC7A7 SMAD3 SMC6 SNX10 SNX2 SNX29 SP140 SPI1 SPIB SRGAP2 SSPN SSU72 ST14 STAG3 STAP1 STAT6 STRBP STX7 SUN2 SWAP70 SYK SYNGR2 SYPL1 TBC1D1 TBC1D10C TCF4 TCL1A TCTN1 TEAD2 TFEB TLR10 TLR7 TMED8 TMT1A TNFRSF13B TNFRSF17 TNFRSF18 TNS3 TPD52 TRIM26 TRIM56 TRIO TSPAN3 TSPAN31 TSPAN33 TSPAN9 TTC7A TUBB6 UBE2J1 UBR5 UROS USP6NL UVRAG VPREB3 VPS28 VPS53 WDR11 WDR83OS WEE1 WIPF1 XYLT1 ZCCHC7 ZNF154 ZNF207 ZNF532
